Paper: PMC6359632
Gene lists read by software from the paper's tables and supplementary files (Rummagene). Names were converted to human gene symbols, whatever the organism studied; row order is not kept.

Column: ijms-20-00314.nxml--Gene_Name
Caption: with sperm function (IZUMO1, PSMD3) were absent and ATP1A1 was underexpressed in control group (**Table 3**)  Differentially expressed proteins and their abundance in semen samples from group 1 (≥1 × 106/mL leukocytes), group 3 (round cells < 1 × 106/mL), and control group (pure leukocyte culture)SCMLVLH
Genes (26): ACTN4 AFG3L2 ALDH1A1 ARSA ATP1A1 CALR CLXN ERGIC2 FOLH1 HSP90B1 IZUMO1 LETM1 LTF MYOF PACRG PLA2G7 PNPLA6 PRKCSH PRSS54 PSCA PSMD3 RALB RPL5 RPS13 RPS3 SPATC1
